Source: Rummagene, which extracts columns of genes from supplementary tables. Genes are given as human symbols even where the study used another organism, and not in the table's order.

Genes (5): DNMT1, VEGFA, EPHA8, RUNX1, RNF2
Column: 41592_2023_2162_MOESM9_ESM.csv--Locus; 41592_2023_2162_MOESM11_ESM.csv--Locus; 41592_2023_2162_MOESM15_ESM.csv--Locus

Genes (6): VIM, MIF, PARP1, LDHB, AHSA1, PKM
Column: 41592_2023_2162_MOESM21_ESM.xlsx-Fig_E8b-Unnamed_0

Paper: PMC10927552
